Paper: PMC8523066 (part 1 of 6)
Source: Rummagene, which extracts columns of genes from supplementary tables. Genes are given as human symbols even where the study used another organism, and not in the table's order.

Column: pcbi.1009459.s010.csv--Genes
Caption: **S4 Table**  The DICE Clusters.The gene clusters derived from the DICE dataset created by the GECO metric.(CSV)  Click here for additional data file
Genes (91): MSL3, AGK, MAP4K3, FIRRM, ENPP4, LAS1L, MTMR7, DVL2, GCFC2, SCIN, TRAPPC3, CFH, CDK11A, PSMB1, RHBDD2, DPM1, UQCRC1, RPAP3, TFPI, HS3ST1, RNH1, TSPAN6, RBM6, PLXND1, AK2, TRAF3IP3, SOX8, BAD, ANOS1, FGR, TBXA2R, BAIAP2L1, SKAP2, KLHL13, LGALS14, RBM5, FKBP4, TNFRSF12A, PNPLA4, CD99, BTBD7, KRIT1, ST7, VPS13D, SLC25A13, GCLC, BAIAP3, POLDIP2, SCMH1, BTK, CCDC124, BRCA1, GLT8D1, ARHGAP33, PHTF2, REX1BD, HCCS, IFRD1, RAD52, PRSS22, RECQL, GTF2IRD1, LASP1, MPO, CYB561, STPG1, TTC22, SCYL3, AP2B1, PGM3, M6PR, SPPL2B, NFIX, ICA1, PGLYRP1, TMEM176A, IKZF2, SEMA3F, ERCC1, TPR, DHX33, FAM76A, ANKIB1, ACSM3, SNX11, FUCA2, POMT2, KDM1A, MYCBP2, ARF5, SARM1

Column: pcbi.1009459.s010.csv--Unnamed_3
Caption: **S4 Table**  The DICE Clusters.The gene clusters derived from the DICE dataset created by the GECO metric.(CSV)  Click here for additional data file
Genes (91): SZRD1, MYLIP, PRKCZ, DTNBP1, PAFAH1B1, NADK, LAP3, RANBP9, AGPS, CTNS, VTA1, ITGAL, STEEP1, FBXL3, PRSS21, PPP5C, CD4, MED24, DLEC1, DNASE1L1, ELAC2, CAMKK1, DBF4, CLCN6, NDUFAB1, VPS41, FUZ, ADAM22, TAB2, SPATA20, METTL13, MNAT1, NUB1, CDC27, KDM4A, LYPLA2, FHL1, RHOBTB2, CYTH3, CDKL3, HSF2, MRC2, RUNX3, DNAJC11, CIAPIN1, ALS2, PIK3CB, TSR3, MCUB, ANGEL1, WNT16, FLT4, SS18L2, KMT2E, LIG3, OSBPL7, ATOSB, CEP68, VIM, KDM5D, ARSD, BAZ1B, MAP3K14, NIPAL3, SLC25A5, OGFR, MEOX1, FBXO42, UFL1, WDR54, CREBBP, CFLAR, APBA2, CSDE1, NOX1, MAD1L1, NFYA, LRRC23, UPF1, CROT, NDUFAF7, CD9, ADAMTS6, SLC22A16, KCNQ1, COX15, ST7L, KDM7A, MMP25, ITGA3, REXO5

Column: pcbi.1009459.s010.csv--Unnamed_4
Caption: **S4 Table**  The DICE Clusters.The gene clusters derived from the DICE dataset created by the GECO metric.(CSV)  Click here for additional data file
Genes (91): UBR7, PRKAR2B, CYP24A1, USP28, ELOA, FHIP1B, CASP10, GRAMD1B, RWDD2A, E2F2, POLR2J, ORC1, SCML1, PARP3, RALA, CELSR3, SYPL1, LAMC3, SLAMF7, PDK4, POLA2, LUC7L, HMG20B, VPS50, MBTD1, RRP12, WAS, IL32, PKN2, SEC63, DUSP12, BLTP2, POLR3B, PSMA4, PSMC4, TTC19, DDX3Y, EHD3, SLC30A9, PTCD2, DKK3, UBR2, TRAPPC6A, LAMP2, CLEC16A, PDK2, METTL22, STAB1, ST3GAL1, GDE1, ZMYND11, ZNF207, KPNA6, ZNF195, DDX11, RNF14, RRAGD, TMEM132A, MASP2, PITHD1, CRAMP1, SEC61A1, RAB27A, PRKCH, JARID2, HSD17B6, GAS7, FUT8, UTS2, GGCT, PLEKHO1, ALOX5, APBA3, SLC66A1, DBNDD1, CDKL5, IDS, SLC2A3, PTBP1, COX10, AASS, KAT6A, MCOLN3, LRRC7, SDCCAG8, MARK4, IBTK, NCAPD2, CRLF1, HEATR5B, PHF20

Column: pcbi.1009459.s010.csv--Unnamed_5
Caption: **S4 Table**  The DICE Clusters.The gene clusters derived from the DICE dataset created by the GECO metric.(CSV)  Click here for additional data file
Genes (91): SH3YL1, SEC62, RNF4, NEBL, MPND, ZFY, TENM1, NRDC, ZFX, TRIM62, GSTO2, WIZ, TNFRSF1A, RUFY3, CD38, GABARAPL2, ZNF263, SPEG, PIGV, PKD1, MSH4, RPUSD1, BTN3A1, MAMLD1, PNPLA6, ELMO2, SLC39A9, GCLM, SAMD4A, STAU2, AGPAT4, ZZZ3, CEACAM21, VAMP3, SLC4A7, GIPR, ZNF582, MAP4K5, ETV7, CD6, NOA1, PHLDB1, MGST1, MDH1, DSG2, KMT2C, SPAST, BRD9, ATP2C1, ABCB4, MRE11, CALCOCO1, TBX21, LZTS1, MRPS24, ALDH3B1, TIE1, RIPOR3, CYP46A1, SLC7A9, SPRTN, SEMA3G, METTL24, PHF7, CENPQ, STARD3NL, OAT, SPA17, SYN1, NCDN, RCN1, ZDHHC6, RNASET2, THAP3, IFT25, TNFRSF1B, ZNF213, REV3L, MED29, RPS20, CDH1, LDAF1, ADIPOR2, SMARCD1, TBC1D22B, MARCO, KCNH2, ERP29, ABCC2, POLQ, PLEKHH1

Column: pcbi.1009459.s010.csv--Unnamed_6
Caption: **S4 Table**  The DICE Clusters.The gene clusters derived from the DICE dataset created by the GECO metric.(CSV)  Click here for additional data file
Genes (91): RB1CC1, MAP3K9, CD74, GLRX2, IFFO1, CHDH, PLAUR, AGA, MAP3K13, PLPP1, CD44, RIMBP2, CLDN11, MYO16, CTPS2, FBXO2, TG, PPIE, RSF1, H6PD, ATP6AP1, EIF4B, TTC27, PYGM, QSER1, ELOVL5, CP, KIF1B, TACC3, TOMM34, LTK, ANLN, TBC1D22A, SPEN, MKNK1, TGFBR3, NDUFS1, PIK3C2A, STAG3, RALBP1, INPP4A, CEACAM1, QPCTL, SH2D2A, TARBP1, MIPEP, MKS1, ACP3, SLC44A1, HFE, SPATA7, CA11, SNX24, GPKOW, MATR3, R3HDM1, NNAT, SIRPG, SIKE1, CEBPE, RABGAP1, ZMYND10, USP9Y, BAX, ASB1, ADSS2, ITCH, SLC18A1, PAF1, ADGRA2, NISCH, BIRC3, NEXMIF, CASP8, ZBTB32, CHI3L2, JMJD6, CD84, RTF2, PIGQ, SLC45A4, PRDM11, SPAG9, BCL3, DNAJC25, USE1, SLK, RAI14, SREBF1, FAM107B, USP2

Column: pcbi.1009459.s010.csv--Unnamed_7
Caption: **S4 Table**  The DICE Clusters.The gene clusters derived from the DICE dataset created by the GECO metric.(CSV)  Click here for additional data file
Genes (91): DDX20, PHPT1, TIMCC, MBTPS2, MAT2B, MCM2, WWTR1, DCBLD2, PLD1, MRPS35, MAN2B2, POLR3E, GRN, PREP, FAR2, SYNE2, XYLT2, DERA, LIMA1, FMO4, TBC1D25, COPZ2, VPS35, EIF4G3, ZRANB1, MAPK6, MTFR1, NCBP3, FARP2, RABEP1, ALG1, FGFR2, CELF2, BID, TCF20, ERBB3, PRICKLE3, IL17RB, RPS4Y1, VSIG2, AIFM2, RNF19A, ISOC1, TP53INP2, TM7SF3, VRK2, SLC24A1, CRY1, PLEKHA5, AKR7A2, FYN, ALDH3A2, YIPF1, PHLPP2, VCL, WDR1, TCF3, CDON, BCLAF1, KIFAP3, ME1, YAF2, EPS15, RNF10, ACAA1, FERRY3, SARS1, CHPF2, MT3, MSR1, ABHD5, WDR37, AP3M2, VEZT, ZNF76, SLC6A16, INSRR, LETMD1, AKAP8L, PGS1, AP5M1, GNA11, RNF216, TOM1, SLC25A39, INPP5A, TFB1M, CLK1, ALAS1, POMGNT1, RIMS3

Column: pcbi.1009459.s010.csv--Unnamed_8
Caption: **S4 Table**  The DICE Clusters.The gene clusters derived from the DICE dataset created by the GECO metric.(CSV)  Click here for additional data file
Genes (91): MLF2, ZNF800, TBPL1, EPN1, ATP2B4, UBE2D1, MTA3, CLPTM1L, PDPR, SYP, CDC7, CS, RPS6KA2, MRPS10, SH3GLB1, ABCF2, RPL26L1, SDF4, PSD, CAPN1, CROCC, FAS, TSPAN32, RGPD5, SLC9A3, TNIP3, NCAPH2, SUGP2, LRRC40, AKAP11, PKP2, ARID4A, KLHL20, CXCL2, GSTP1, ARHGAP6, BAZ2A, KLF6, TYROBP, ARFGEF1, UNG, CD79B, ATP6V0A1, SERPINB1, IP6K2, ADD1, CAPG, SP100, HHAT, GNAI3, HEBP2, HGF, TMSB4Y, ANAPC4, TNPO3, NUCB2, THOC3, MVP, HIVEP2, ZNF506, LCP2, AQR, PLA2G10, FOSL2, PLP2, CCDC88C, NRCAM, KIF26A, ECHDC2, TSPOAP1, OSBPL3, UBA6, ABCB1, CTDP1, MAPK9, HSD17B10, ALPK1, BMAL2, PGM1, FAM13B, PEX3, ASTE1, PHKA2, PER3, MRPS31, ARAP2, NUDCD3, UBE3C, POU2F2, RAD54L, MPHOSPH9

Column: pcbi.1009459.s010.csv--Unnamed_9
Caption: **S4 Table**  The DICE Clusters.The gene clusters derived from the DICE dataset created by the GECO metric.(CSV)  Click here for additional data file
Genes (91): FOXJ2, ANK1, THRAP3, MYDGF, ERP44, BAK1, TRIB2, ISOC2, ARHGAP31, HADHA, ATP6V1H, GPX7, SMPD3, USP33, ENTPD2, HPF1, IL12RB2, SNX1, PI4K2B, NFYC, NCKAP1, RDH11, LARS2, NEO1, STOML1, DGKH, FNIP2, ADCK1, MYNN, RASGRP2, MATK, VCAN, ST6GALNAC1, SPHK2, ELOVL1, ZFYVE16, ICAM1, NHERF2, ZC3H3, ATPAF1, HEBP1, ATP11B, DEPDC1B, LRP6, CFAP20, UTY, NDUFB2, SMIM24, ZFP64, PLD3, IFT88, ZNF200, PIAS2, MAP2K3, SPDL1, SCN4A, HOMER3, SCP2, FOXN3, TRAM2, KIF2A, B4GALT7, MORN1, NUP160, ARID4B, PHF23, B4GALT1, HEATR6, MCUR1, BOD1L1, CCDC28A, CUL3, TTC17, FRY, TULP3, GNAS, DGKD, ADGRL1, RFC2, LAT2, PLEKHB1, TSG101, CERS4, NRIP2, SLC7A8, TRIO, CCNK, YBX1, STRN4, NDUFB4, WDR47

Column: pcbi.1009459.s010.csv--Unnamed_10
Caption: **S4 Table**  The DICE Clusters.The gene clusters derived from the DICE dataset created by the GECO metric.(CSV)  Click here for additional data file
Genes (90): MED17, LPAR2, SRI, VDAC3, P2RX6, PIAS1, KEAP1, YBX3, IL5RA, SIRT2, CARMIL1, UTP18, CACYBP, FNDC8, TKTL1, MKNK2, CRKL, NEDD4L, CRYBG3, ZCCHC8, MTMR11, BCS1L, TINF2, EIF2AK2, ZNF280C, ACSL4, PAK3, GATB, SMC1A, NLK, NTSR1, ADAT1, GALC, HSPA5, WDR18, TBC1D23, TACR2, PFN2, SPG21, TSPAN17, EIF1AY, ZNF839, SOAT1, ADRB1, DEF6, RIPOR1, CCAR1, MAST2, ADAM11, UFD1, POLR2C, SLC38A5, TMEM59, ITIH1, ZFAT, RORA, PDK3, TMSB10, OFD1, DYRK4, PPP1R15A, TXNDC16, ST3GAL3, KCNAB2, PIGB, CTNNA1, CEACAM4, MFAP3, GSDMB, ACTN1, RSBN1, METTL1, JKAMP, WNK1, KDM2B, RAB3A, CYFIP2, U2AF2, ZFR, CDC42, MUL1, SRSF4, FECH, DCUN1D1, GNPTG, RANBP3, ISM1, FAM168A, TUBA3D, TRIOBP

Column: pcbi.1009459.s010.csv--Unnamed_11
Caption: **S4 Table**  The DICE Clusters.The gene clusters derived from the DICE dataset created by the GECO metric.(CSV)  Click here for additional data file
Genes (91): BIRC7, ING3, PRKCQ, CDC14A, ATOSA, PPP1R2C, TMEM161A, SUSD6, CD22, NOP16, CNTLN, CDHR2, MRI1, SEL1L, HIF1A, MLN, ZNF324, PPP1R12A, HYAL2, ZNF510, SPTB, MAP4K4, IFI35, SMARCB1, SNRNP40, APPBP2, CYBA, UBE2T, SLC25A24, GNA15, RPS4Y2, ITM2A, HDAC1, DDX24, RFX2, ATG5, SLC9A1, PSMC5, CAPZB, MSANTD3, EIPR1, LY75, BCAT1, PFKP, CEP104, FOXP3, PABPC1, CACNA2D2, RFC1, SLC11A1, ZXDC, ASH1L, SAR1A, ETHE1, TUBG2, TAF11, SEPHS1, ALG6, SPAG7, MCCC1, PNKP, ZNF343, IPCEF1, ADNP2, PLEKHA8, CLSPN, ARHGAP10, TNFRSF9, FBXO44, HEXB, TNFRSF10A, ZBTB11, MLH1, VMP1, YTHDC2, TFIP11, SLC4A8, FERMT2, NAALAD2, COL9A2, NEFM, LSG1, STXBP3, SNAPC1, NFE2L1, PMS1, IGBP1, TDP1, GBA2, MAP4, TMCC3

Column: pcbi.1009459.s010.csv--Unnamed_12
Caption: **S4 Table**  The DICE Clusters.The gene clusters derived from the DICE dataset created by the GECO metric.(CSV)  Click here for additional data file
Genes (90): ZW10, CASC3, MRTO4, RETSAT, ACTB, PHKA1, POLR2B, DIP2B, TRAF3IP2, SF3B2, MAGI3, EFR3B, DNAAF9, CHFR, TMED1, ZFYVE26, SBNO2, DDX43, FAM120A, GALK1, EDC4, IARS2, GOLGA5, MSLN, KCNG1, GNAO1, GUCY1B1, KATNIP, ATP1B3, ANKRD44, PTPRC, DYNC1I2, MGAT4A, FAH, TBC1D1, EXTL3, FBXW11, NFKBIA, HAUS4, EXD2, MYH7B, GOLGA3, GNB1, PABPN1, CLC, THUMPD1, CBFB, ST6GAL1, SLC23A2, GSTM1, HERPUD1, CNOT3, BTBD1, PHRF1, EZR, APBB1IP, TYMP, DNTTIP2, P3H3, ACOT7, CTSA, GEMIN8, MAST4, MRPS33, LEPR, RAD51, USP48, EDN1, HSCB, SIGLEC1, TRO, S100PBP, ARHGEF5, WRAP73, DGAT2, MRPL22, IDH3G, GPM6B, SFPQ, DEPDC5, NTN4, ARID1B, GSK3B, NGFR, STRAP, SLC35A2, CUL1, LRRC42, GOPC, USP11

Column: pcbi.1009459.s010.csv--Unnamed_13
Caption: **S4 Table**  The DICE Clusters.The gene clusters derived from the DICE dataset created by the GECO metric.(CSV)  Click here for additional data file
Genes (90): GNB3, EPB41L2, MCF2L2, SFSWAP, TGM1, RBBP9, TNK2, ACADVL, TCOF1, DOCK3, MBNL3, POLD3, TTC7A, IFT80, ATRN, RERE, DCT, RPL31, DYNLL1, OSGEP, CDIP1, ANKS1A, DHCR24, PPP2R5B, ATXN3, ENO2, USP36, GON4L, PPP1R3F, STXBP2, NEDD4, NSMAF, POLB, RASL10A, OPN3, ZMPSTE24, AACS, ELP1, GUCY2C, ASAP3, AP3D1, ABLIM1, IFNGR1, ZMYND12, TRIP13, RAB36, RRAGC, GDI2, CDC14B, ZNF268, TRAF1, ZNF275, NFATC3, ICMT, USP13, APOBEC3H, OIP5, CDC34, TRAM1, MTHFD1, RASD1, ERCC8, MCAM, PDE4A, CDK17, PRDM1, PLOD1, MIIP, RAB11FIP3, EIF2B3, SUCO, NSF, GINS1, GPBP1, PLEKHG2, OSBPL5, COQ9, CEP41, RBM22, SLC35D1, MTMR3, VAPA, CPQ, STAP1, JADE2, MYO9A, EPN2, CLIP3, CMC2, MNT

Column: pcbi.1009459.s010.csv--Unnamed_14
Caption: **S4 Table**  The DICE Clusters.The gene clusters derived from the DICE dataset created by the GECO metric.(CSV)  Click here for additional data file
Genes (90): DHX29, PKD2L2, MTMR1, KIF16B, BRAP, FAM234B, BRPF3, PPP1R16B, RAP1A, BCAS2, TM9SF3, ZZEF1, PABPC4, ADAP1, KDM5A, IDI1, MEST, FLYWCH1, HAGH, PXMP4, DAZAP1, FXYD5, DNAJC16, HMGCL, GABRP, PSME1, SRBD1, PPEF1, CBX5, ACAT1, TREM2, FAM50A, UBE2A, PSMD8, GINM1, CDK13, ALDH18A1, SPAG4, ANKRD13A, DGKG, PARP12, SLC12A2, RAB7A, PHF13, DZANK1, FAM114A2, SEC61A2, HOOK2, ZBED4, DELE1, MROH8, DGKA, BLTP3A, EIF3I, POLR2E, SLC27A5, ADAM28, CRYZ, KIAA0319L, RPS6KA6, PPP2R5A, LLGL2, PALS1, ARHGEF10, EHD4, SGK3, CUL7, FSTL3, GATA3, GRIPAP1, SLC16A10, AP1B1, RBFOX2, UBE2D4, PLEKHM2, STARD7, NLRP2, CLTCL1, BCKDHB, COL5A3, SLC38A12, ASF1A, NSUN2, HMGB3, ROCK1, ITIH4, SEC14L2, SAMHD1, NAMPT, CTTN

Column: pcbi.1009459.s010.csv--Unnamed_15
Caption: **S4 Table**  The DICE Clusters.The gene clusters derived from the DICE dataset created by the GECO metric.(CSV)  Click here for additional data file
Genes (90): RFXANK, TIGAR, DHX8, ARRDC3, UNKL, PPP1R12B, PDCD7, ATG2B, GLIS3, PUM2, AHR, AGO1, INTS9, MTREX, MARK3, SIRAL2, TFAP2E, CLASP1, TMEM260, GMIP, SP140, TBXAS1, PACC1, XRN2, MBD3, ST6GALNAC2, MCM5, MZF1, ZBTB17, CD200, TOLLIP, SLC67A1, VPS35L, MAVS, DECR1, GCAT, GTSE1, PLAT, ERLEC1, GMPR2, UBE2K, PDIA5, P4HA2, AZIN2, MOK, PSME4, RLF, CBFA2T2, RASD2, ARRDC2, SYF2, SF3A1, CYB5R3, OVGP1, ZC3H15, WWC3, TCEANC2, CCNE1, ABCC9, WIPI1, TENT4A, POLR1H, MAP3K4, APOL1, TLE2, TXLNA, CLIP2, PRR11, SNX13, MRPL43, GAB2, MFN2, USP46, MID2, FBXO6, INTS13, NR1H3, PAPOLA, RNF126, AHRR, DDTL, MARK2, SORBS1, ZNF638, OTUB2, CENPI, HSD17B14, SEMA4G, DHRS7, POLDIP3

Column: pcbi.1009459.s010.csv--Unnamed_16
Caption: **S4 Table**  The DICE Clusters.The gene clusters derived from the DICE dataset created by the GECO metric.(CSV)  Click here for additional data file
Genes (90): SMG6, HDAC4, ZC2HC1A, BICRA, CYB5R4, AAMDC, RASSF4, TXK, VASH1, MYL6, MAP7D1, CTSG, EXOSC5, TIMP2, DLG1, ATP5PB, PANX2, SPP2, BCAS1, GTF3C1, ASIC1, CCNB1IP1, PDGFB, DERL2, MYBL2, OSTM1, PLCL1, PPIF, CETP, PDE8A, TSPAN15, DOCK7, DNAJC5, DDT, XBP1, MTFR1L, HDAC7, ANKRD54, AGMAT, MAD2L2, STK10, TRIM2, ANKRD24, PTPN18, PSMA6, HDAC9, MMP11, ELAVL1, RAE1, NTHL1, FH, AP1M1, ACO2, PRKAG2, STRADB, SCARB1, IFT52, ERC1, ARHGAP15, SMARCA2, TP53BP1, PLEK2, AKAP8, TRIM9, HNRNPL, TAF2, TRIT1, CBLL1, HIBADH, STK17B, NID2, NUCKS1, BAMBI, MAPRE3, L3MBTL2, MPC1, ZNF684, FNDC7, HAMP, RC3H2, TGFB2, GNB5, CD48, MAP2K4, BMP8B, APBB3, DAPK2, DNMT3B, NUDC, AFF4

Column: pcbi.1009459.s010.csv--Unnamed_17
Caption: **S4 Table**  The DICE Clusters.The gene clusters derived from the DICE dataset created by the GECO metric.(CSV)  Click here for additional data file
Genes (90): GLG1, ME2, C1orf54, RRM2B, FTSJ1, USP21, MRPS34, AURKA, PITPNM2, PNN, TRMT11, CRMP1, PPP2R3A, TTC28, NFATC2, SRSF11, TMEM38B, MIB1, PTGS2, KIF9, ETV3, CHCHD3, AP2S1, CDV3, PTK7, MGRN1, WDR62, SAMM50, LGMN, OXCT1, NFE2L3, LPIN2, SIDT1, RBBP7, SCARF1, DLGAP4, RPF1, POLD1, COASY, SMARCE1, IRAG1, CACNA1I, P2RY10, SLC17A9, AURKC, WDR70, TRAF5, TAX1BP1, NDRG3, PAG1, MCM10, MON2, JADE1, MRGBP, SLC25A40, CD40LG, ZC3H7B, SPI1, ARG1, PKM, SEMA5A, SEC61B, SLC10A1, CCL2, RARB, NT5C2, MEF2A, TAF12, SRCAP, RRP15, MYOM2, KIAA2013, UBE2S, KLHL42, DNAL4, GBP3, ALOX12, RNF19B, CRNKL1, FUNDC1, HPCAL4, ITGA6, BCL9, SH2D3C, SEPTIN4, C5orf22, GALE, NCK2, CNN2, PTGR1

Column: pcbi.1009459.s010.csv--Unnamed_18
Caption: **S4 Table**  The DICE Clusters.The gene clusters derived from the DICE dataset created by the GECO metric.(CSV)  Click here for additional data file
Genes (89): MMP9, SLC38A7, VCPKMT, ZBTB25, RPL18, PPP2R5C, MLLT10, NLRP1, TNFRSF17, WNT8B, TTC23, TMED2, PFDN4, IL4I1, APH1A, SETX, WAPL, CYB5B, PTK6, DOCK8, ITGAE, ECHDC1, UQCC1, LAMTOR2, DBN1, DIDO1, RAPGEF4, ACTR5, GPRC5D, DAPP1, CYP20A1, C1QTNF3, PCSK1N, TOP2B, MSMO1, IPO13, ADNP, GID8, EIF3A, MYL12A, ACADM, PRPF3, GJB6, CTSK, PHTF1, ICAM3, MARCHF2, BUD23, FAM20B, CPSF1, POLR1A, HLTF, ASPM, ARHGEF10L, NUP133, SLC25A3, AVPI1, IGSF9B, EVC, SMAD7, NSFL1C, BCAP29, CPXM1, CC2D2A, NDFIP2, MTIF2, CACNB1, RAB27B, SSH1, PHEX, CD5L, DUSP3, RBMS2, PPCS, SLC16A6, PXN, GIMAP2, YTHDC1, PTPN23, GPHRA, EVI5, DPP8, SMC4, PABPC1L, CYLD, CLEC2D, DHPS, APBA1, CHMP2B

Column: pcbi.1009459.s010.csv--Unnamed_19
Caption: **S4 Table**  The DICE Clusters.The gene clusters derived from the DICE dataset created by the GECO metric.(CSV)  Click here for additional data file
Genes (90): HDHD5, OSCP1, ABCG2, NDE1, MEF2D, LAMTOR5, NKAP, TRIB3, JMJD4, KLF5, HLF, ATP9A, XAB2, SCN1B, LXN, OAZ3, PNPLA3, UBXN8, FLT1, SLC1A3, NECAP1, SLC7A6OS, SART3, EFNB1, TNRC6A, ARHGAP21, RCVRN, SNX29, CASS4, SYDE2, PIN4, RHOA, NIN, WBP11, OTUD5, ERI3, RRAGB, FGD1, OTOF, FAM135A, TRIM14, FAM76B, PIGU, ATG4A, RTRAF, RELT, DHX35, PIK3C3, P3H1, ZNF264, EXOC5, RAB10, EHHADH, ZC3H7A, NCALD, PHGDH, RPA2, IL7, PLEKHH3, DDHD2, SUSD2, CRYBA1, GLI1, ZNF205, SEC31B, IMPG2, ELK3, ARMCX3, FSCN1, NOTCH3, CMTM1, ATP2B1, NOP58, NUP37, ASNS, BLZF1, WNT3, VAMP4, WDFY1, CYTH4, SELENOO, DNM2, OCM, TRADD, CLCN7, SOD2, HDAC6, MRPL37, CSNK2A2, ABCA7

Column: pcbi.1009459.s010.csv--Unnamed_20
Caption: **S4 Table**  The DICE Clusters.The gene clusters derived from the DICE dataset created by the GECO metric.(CSV)  Click here for additional data file
Genes (90): ALG13, TNFSF11, BCORL1, REXO1, RC3H1, NCOA7, APLP2, DNAJB6, VPS9D1, ACACB, HS3ST3B1, CIRBP, STYK1, WASHC2A, TNFSF4, NMU, DOCK9, LAMB1, CLASRP, CDK18, USP40, MTMR9, PIGS, TULP2, ORC6, DHDDS, SPTLC1, ERH, LNX1, SUFU, MAGED2, SSX2IP, CLNS1A, LMCD1, ELOB, CDK14, RHOBTB1, PACSIN2, CPOX, GTSF1L, DGCR2, REST, NFAT5, NANS, MGLL, MINPP1, SMARCD3, OPHN1, UBL4A, TP63, LAG3, ERRFI1, ACAP1, NLE1, SCD, EXOSC7, CD58, HTATSF1, GPATCH1, FBXO31, PTBP2, PRRC2C, KHDRBS1, EIF5, PCSK5, MXD1, RIOK2, CDH20, AKR1B1, MANSC1, SPECC1L, IFT20, ATP11A, CAB39L, SCAMP1, EEPD1, BNIP1, NOMO3, PCM1, HCN3, HSF4, FN1, GNRHR, SNAP29, BMPR1A, HECTD1, RAD18, KLHDC4, CHMP5, THG1L

Column: pcbi.1009459.s010.csv--Unnamed_21
Caption: **S4 Table**  The DICE Clusters.The gene clusters derived from the DICE dataset created by the GECO metric.(CSV)  Click here for additional data file
Genes (90): PRDX6, MON1B, TXNL1, DNM1L, MRPL28, SMOX, TMEM38A, RABL2B, EDEM2, ENO1, MAPK1, GPD2, FGFR1, CD160, TNRC6C, NDC1, PTGDS, SNX5, HMMR, NAA40, RBM3, EIF2AK1, MKRN2, ZNF112, HIPK2, SDHB, CLDND1, THOC5, ECRG4, ABCD3, RBM24, ESR1, ZNF174, PARP4, DMC1, ST3GAL6, SEMA3A, CRYBG1, SH3PXD2A, CHERP, RPL6, RNF40, MPV17, CCL22, ZC3H12B, COPA, FBXO7, DNAH8, ANGPT2, HCRTR1, RETN, MAPK14, RBFA, CYBRD1, RREB1, RBM7, AAGAB, PATZ1, VPS45, IL12RB1, MAP2K7, B9D1, FCN1, MAX, CPNE3, PARK7, XRCC1, TUBE1, PEX11G, CC2D1B, TMEM14C, NEK2, IL26, CWF19L1, BRF2, STX1B, RBX1, BCL2L13, ANKRD10, FAM3A, SEC23B, STX4, CLU, RFX3, ZNF419, NPDC1, EED, SESN1, RAPGEF2, SLC35A3

Column: pcbi.1009459.s010.csv--Unnamed_22
Caption: **S4 Table**  The DICE Clusters.The gene clusters derived from the DICE dataset created by the GECO metric.(CSV)  Click here for additional data file
Genes (90): XPNPEP1, SRSF5, HAS1, SRRT, PLTP, MECR, NUP50, DOP1A, IPO5, HTATIP2, FDFT1, DLD, BTAF1, ACVR2A, SMAP1, PAX8, CALCRL, TCF7, MYO5C, CCDC80, IVNS1ABP, ZCCHC9, TSPAN14, GRAMD4, ADD2, LGALS3BP, ZNF671, MAPRE1, SLC46A1, TMED5, UGDH, SFRP5, HTRA2, RPLP0, STMN1, EEF1D, PTPN4, CHMP3, LIMS2, TIMM21, SIN3B, GPR63, KYAT3, CHRAC1, SLC2A1, SDHA, SIRT6, MTHFSD, TMEM230, ANKMY2, TRIP6, RBL1, SEMA6A, GPI, PIBF1, ATP6V1D, AP4E1, MGST2, SH2D4A, RNF7, PDZD4, RSRP1, WSCD2, RNF32, UBFD1, SLC9A7, ABL1, RNF11, NUP107, SMARCA1, RIN3, WWC1, TMEM39B, SGSM3, PRKACA, CPT2, RTCB, BLVRB, ASB9, LMAN1, KIZ, KLC3, VPS18, MCM6, SRSF9, RNF31, CHKB, CA14, ERI1, ZFAND6

Column: pcbi.1009459.s010.csv--Unnamed_23
Caption: **S4 Table**  The DICE Clusters.The gene clusters derived from the DICE dataset created by the GECO metric.(CSV)  Click here for additional data file
Genes (90): NDC80, UPB1, FRG1, CTTNBP2, SIRT1, HIRA, PIK3R3, CLIC5, CD37, IGF2BP2, IL27RA, ALDH9A1, TDRD3, LYZ, ZNF37A, RAMP3, RBBP8, PSMB2, FKBP5, VTN, ANKRD13C, IQSEC3, OSBPL8, NECAP2, SELENOK, FAM53C, IFT27, BFAR, GNRH2, FYB1, KLRB1, UNC13D, SNAPC2, UPRT, KHSRP, GRB10, WDR3, PCNP, SCAMP3, FOLR3, TARDBP, EFHC1, SDR39U1, NAT14, SDK2, ACTR6, TUBGCP2, HECTD3, PRKD3, ABCC6, NDUFAF5, PDE6C, CSRNP2, ARID1A, SNX16, OAS3, RASSF1, PPP2R1A, STX12, COA1, SAMD15, ITPK1, UST, SPAG5, PPP2R3C, TRAF4, PERP, HM13, TESMIN, CTSD, ELF4, MORC4, CD46, HMOX2, TEX14, SPRING1, ARHGEF1, ZDHHC15, ROGDI, RPS5, SLC25A15, MTMR2, CMAS, EXOC1, PDS5B, GANAB, ARAF, RASAL2, ATP2A3, PHLPP1

Column: pcbi.1009459.s010.csv--Unnamed_24
Caption: **S4 Table**  The DICE Clusters.The gene clusters derived from the DICE dataset created by the GECO metric.(CSV)  Click here for additional data file
Genes (90): CDADC1, ARHGEF2, GORAB, CD5, TESK2, FRMD4B, CNFN, EIF3L, EDN3, TMEM131, TRMT13, C19orf44, CCR6, E2F3, PYGB, MAN1A1, SNRPA, HNRNPH3, CINP, KARS1, A1BG, ZNF184, POP4, HSDL2, LTBP4, SMAD5, SULT2B1, ERO1B, DDX17, PLA2G4C, GPR137B, ASB2, ARHGEF17, ZNF629, PLLP, L2HGDH, TXNDC12, OSBPL9, ALKBH5, ANO8, PCDH12, CD209, NUAK1, EDA2R, TNFSF8, PRSS16, PLXNA2, AHDC1, SLC6A8, FRYL, ATG16L1, RWDD1, UBA5, TNFRSF10B, CCDC9, ATRX, TM9SF4, USB1, SMC1B, OLFM2, ANKRD26, SMS, MPC2, MFSD11, COMT, SERPINC1, AGBL5, HPS4, SOS2, DNAI7, OAS2, SLC16A8, DNAJC8, ZMIZ2, TPX2, GIMAP6, KDELR3, PSMD5, GSK3A, FST, SKI, SYNJ2, VAMP8, CRAT, NFKB2, SCFD1, TFE3, EP300, CIC, VWA5A

Column: pcbi.1009459.s010.csv--Unnamed_25
Caption: **S4 Table**  The DICE Clusters.The gene clusters derived from the DICE dataset created by the GECO metric.(CSV)  Click here for additional data file
Genes (90): PBX4, CAD, PDCL3, ZFYVE21, INTS11, ACOX3, TRIP4, BIRC5, TESPA1, NUBP2, APOL4, FBLN1, IL33R, PDCD5, RFPL2, WAC, RPAP2, HBP1, H2BC11, TNRC6B, DCLRE1B, CDC5L, TIMMDC1, NR1H2, GRAP2, ANAPC5, CENPL, UBR4, KCTD9, ZNF500, AKT2, GJA3, LAPTM4A, LRCH4, SIRT4, SLC25A43, POFUT1, KIAA0586, ACTR8, CCNT2, IDH3B, JPH4, ADPRS, MEGF8, HIGD1B, CHGB, GPR75, TFAP4, OCRL, C3orf18, SLC7A6, SNAP23, HACE1, MTHFD2, HDDC2, SNX15, YKT6, IL1A, REXO2, FCGR2B, PHYH, PLAU, MAST3, THOC1, SPATA6L, PPP4R3A, DCAF6, GZMK, TPRG1L, PSME2, GPATCH2L, NEK6, PRTFDC1, LHX4, ACER3, GALNT3, C14orf93, TBC1D2, RPS6KA1, PDE4D, TTC38, ACTN2, FXYD2, PFDN1, VTI1B, TNS2, BBC3, KIF22, BPNT2, ALDH5A1

Column: pcbi.1009459.s010.csv--Unnamed_26
Caption: **S4 Table**  The DICE Clusters.The gene clusters derived from the DICE dataset created by the GECO metric.(CSV)  Click here for additional data file
Genes (89): ST8SIA1, WDR7, CDO1, KAT2B, CARD8, ECT2, TNFAIP3, KHNYN, CLCN4, FKBP7, SETD1A, EPM2A, ALG9, UNC50, TCFL5, SLC8B1, OCEL1, PTPRS, AGAP3, GPSM2, IL18R1, CLDN15, IFT74, DLG3, MAP3K1, RGS1, SUOX, ZFP30, HROB, PPFIA1, NDST1, LHPP, KIF3B, FGF9, CEP85, FKBP6, ACAP3, PFDN5, ZNF436, EPB41, CD82, RAB18, ARHGAP5, CTH, SUV39H1, SEC23IP, DNAJA2, PTPMT1, NAPA, N4BP2, SPAG1, FKBP1B, MRPS18A, DCAF11, PTPRH, HMGXB4, NUP88, SLC25A12, OSM, POLE2, AREG, SPATA1, PCK2, ARHGAP4, ZNF302, SRGN, ZCWPW1, GPR55, TBC1D13, TBX19, PSEN1, RAPGEFL1, PSMD10, ADGRB2, FABP3, DNTT, COCH, NME4, CLIP4, IL1R1, SPINK2, CHMP4B, CD59, FBXO5, XPO1, FNDC3B, RFFL, MRPS15, GSR

Column: pcbi.1009459.s010.csv--Unnamed_27
Caption: **S4 Table**  The DICE Clusters.The gene clusters derived from the DICE dataset created by the GECO metric.(CSV)  Click here for additional data file
Genes (90): POLR3GL, ADAM23, PPP2CB, MGST3, DTX2, LY9, NRL, IL5, LRRC47, NUDT12, GOSR2, CDKL1, DICER1, F3, MIMS2, KIF3C, GORASP1, GGT1, HPS5, FOXJ1, PBDC1, PEBP1, TSPO, KIF4A, ELL, NRF1, TIMM13, PDCD2, GRIK5, SGK2, PSMC6, ZSCAN5A, DRG2, THEMIS2, SMCHD1, ITPKC, MYO9B, GMCL1, CST7, PGK1, COIL, ZCCHC14, TBC1D4, ADISSP, TSNAX, PIGH, TUT7, LIPE, RIGI, AGO3, CDC23, THBS4, TSHZ3, BSDC1, MUTYH, SMAP2, CNPPD1, IL2, CNOT4, PVR, EPB41L3, PGRMC1, PPP4R4, PORCN, UAP1, HUWE1, GADD45G, CGRRF1, KIF18A, SENP1, MPP2, SDC4, RAB9A, GPR143, TGDS, TLE4, WDR76, ZCCHC17, MYOM1, NRP1, ESYT2, CEP170B, CARS2, TMEM109, CNIH1, C11orf21, EPAS1, TEAD2, METRN, TANGO6

Column: pcbi.1009459.s010.csv--Unnamed_28
Caption: **S4 Table**  The DICE Clusters.The gene clusters derived from the DICE dataset created by the GECO metric.(CSV)  Click here for additional data file
Genes (90): MSH2, SLC14A1, GSKIP, ULK2, ABCD1, PDRG1, URGCP, KAT8, SUSD1, TXNDC15, PACSIN1, TRMT2A, ZSWIM5, GTPBP1, CDS2, NXT2, ZNF317, GPATCH2, SIAE, SHC2, ZFAND1, ARMCX1, EPB41L5, RIF1, HINT3, H2BW2, ICAM2, BCL7B, SSR3, AMPH, LRP11, NCF4, SOX4, CACNA1F, GLA, PPP1R13B, SLA2, SESN2, ATP5MC2, CCND2, METTL25B, DLGAP3, RNF13, RAF1, CERK, PSMC1, ZNF549, RBM41, RIOK3, DHRS9, LGALS2, CAP1, RHEB, TANC1, PMPCB, FMR1, CDC45, SPINK4, ANP32B, FBXL20, TFRC, LZTS3, ITGB1BP1, PTGER2, AXIN1, AKAP12, PPM1A, CPLANE2, ZSCAN20, FLT3LG, CD244, PSMD9, LRRC39, DHX32, TMEM101, RNF215, TNFAIP1, BIN2, PODXL2, PAFAH1B3, COL9A3, CHD1L, ZNF532, RUNDC3B, LPGAT1, ZNF586, RGCC, CCND1, PAEP, ZNHIT6

Column: pcbi.1009459.s010.csv--Unnamed_29
Caption: **S4 Table**  The DICE Clusters.The gene clusters derived from the DICE dataset created by the GECO metric.(CSV)  Click here for additional data file
Genes (89): RBM27, MTRF1L, CCNJ, NPRL3, MECOM, POLA1, ZNF331, XPR1, UCHL5, KCNH4, SPSB2, CLCC1, BIK, SLC22A17, EIF3E, B4GALT2, GCN1, MMP19, SLC35H1, RENBP, ACOD1, STAG2, DLST, HSPA2, NUBP1, AP4S1, KCNH3, SLC25A11, ZSCAN18, ELF2, CD69, CNGA4, ENO3, CDKN2C, HAL, TUBGCP3, ARHGEF19, BRMS1L, RNF24, BEX4, RWDD3, CLN5, RPAP1, EIF2B1, MAGT1, SH3BP1, CDR2, FBXL19, GPA33, EXPH5, CEP128, TMX4, RNF125, GLIPR2, ARHGDIB, SOCS2, ZMYND8, TTL, PTK2B, CANX, AKR7A3, XYLB, HRH4, CA6, GSTZ1, BCKDK, PICALM, IKZF5, KLF8, ZNF45, PITRM1, CTSC, RRN3, DAP3, TRNT1, LYRM2, ACO1, CASP9, PEX11B, DHX40, PCBP4, PHKB, GPR83, NEK11, AMBRA1, SEC22C, TPO, SLC4A4, CELSR1

Column: pcbi.1009459.s010.csv--Unnamed_30
Caption: **S4 Table**  The DICE Clusters.The gene clusters derived from the DICE dataset created by the GECO metric.(CSV)  Click here for additional data file
Genes (89): CEP192, NCOA1, CFAP263, PRKAB1, SACK1D, LONP2, ZC3HC1, ERLIN1, PASK, MAPK8IP1, KRT18, WNT2B, ARHGEF7, UROD, XYLT1, TMEM258, CDC6, TPD52, SOS1, ICAM5, TMEM255A, TESC, PILRA, PLA2G15, LEPROTL1, PHC2, ZMAT5, EEA1, KPTN, DPH1, BMF, SLC41A1, GGA1, PEX14, SETDB1, DSTN, DRC11, TSC22D1, YPEL3, SEMA3C, SOD1, WASF1, ZNF446, APOL3, RHOT1, DENND10, TMCO4, RBMS3, DOCK4, GRHPR, MVK, TRIP11, TUBD1, AKR1A1, TNFAIP6, BEX1, NFX1, LAX1, XIAP, KHDC4, BAZ2B, FKBP3, TNPO1, AARS1, TMEM14A, MACROH2A2, C1orf216, TTLL12, GPR18, FAM184A, LIAS, CEP152, MLYCD, RNF114, ATP5F1D, JAG1, CCNP, G2E3, BSPRY, CLCN3, CPT1A, COG4, HACD3, MAN2B1, RAB5B, MTRR, DNAJC3, RAB35, FBXW7

Column: pcbi.1009459.s010.csv--Unnamed_31
Caption: **S4 Table**  The DICE Clusters.The gene clusters derived from the DICE dataset created by the GECO metric.(CSV)  Click here for additional data file
Genes (90): ATXN7L3, B9D2, MYH3, PZP, RANGAP1, AAAS, KLF3, NAPB, TIPIN, EPHA4, CCP110, TXN2, LARP4B, FCGRT, AGO4, CHD8, ZNF106, GPC4, NUP188, OAS1, SNX10, SERPINF1, SLC25A14, TMEM147, TNS1, MKKS, EIF2AK4, STRIP1, BRD8, HP1BP3, ADTRP, ZNF14, PTGFRN, BPI, MAP3K6, AREL1, TOE1, ATN1, ZNF821, NIPAL2, HSD3B7, PRH2, SARS2, ESRP2, PRX, NDUFB7, RHBDD3, SLC40A1, BAG1, CSK, ZDHHC2, SERPINB6, DNAJC17, TBC1D30, PPM1G, RNF175, DUSP22, ATXN1, PRODH, NSUN4, NME8, RPRD2, PKP4, CEPT1, HSD11B1, HAS3, SLC5A6, DAAM1, FLOT1, DIS3, TNNC2, TMEM53, ING4, ACOT9, IL17A, WHRN, MRPL2, ARNT, GCNT7, UPF3B, PODXL, DCTD, DIMT1, RAB11A, CRY2, ST13, ZRANB3, DDHD1, TMEM87A, RSRC2

Column: pcbi.1009459.s010.csv--Unnamed_32
Caption: **S4 Table**  The DICE Clusters.The gene clusters derived from the DICE dataset created by the GECO metric.(CSV)  Click here for additional data file
Genes (90): CRISPLD2, EMP1, STK38, CDHR5, ELOVL4, TNNT1, DR1, MACF1, CEMIP, SH3BGRL3, MYH9, ILKAP, INTS3, LNX2, NDUFC1, CATSPERG, TSKS, MTSS2, SLC66A2, MCM8, PLEKHA4, MTCH1, UIMC1, C1GALT1, ST8SIA4, ELAPOR1, HERC1, SLC35E1, IFT22, METTL4, SYNGR2, RPL21, HTR2B, NQO2, ZC3H14, R3HCC1, GRAMD1A, ITPR3, DNAJC10, EPDR1, FTL, C5orf15, PTCH2, TUT4, RBL2, GLCCI1, SMPDL3B, IPO11, SNAI1, EMC9, BUD31, DCST1, PRPF38B, REC8, P2RX7, DNAAF11, PDE1B, OCIAD2, HNRNPM, KATNAL1, PARP11, KCNN1, IL9R, TTC1, SPG11, STK24, CPD, LYL1, GADD45B, SLC35B1, TMOD2, MCM3, CENPM, NBN, PIK3IP1, TNFRSF11A, EGLN3, IL4, LAMP3, CDK6, CD53, DNAH6, ELP4, ZC3HAV1, AUP1, PCNX1, TIMD4, HOMER2, SYTL1, PPP3CB

Column: pcbi.1009459.s010.csv--Unnamed_33
Caption: **S4 Table**  The DICE Clusters.The gene clusters derived from the DICE dataset created by the GECO metric.(CSV)  Click here for additional data file
Genes (89): MLX, GMDS, MAN1C1, DARS2, RPN2, CRTC1, UBE2D3, ZNF426, ZBED3, PCNA, XRCC5, NDRG1, LPCAT2, RANBP1, CALB1, SLC30A4, IL4R, CASZ1, IKBKB, MTFMT, ALDH8A1, MAPKAPK5, CISH, NT5C1A, RABGGTA, EREG, MAEA, CXCL9, KRR1, RAB11FIP2, NOL3, PALM, GDAP1, TMCO1, AMOT, LRRC59, SHB, ERGIC2, FSD1L, SSR2, SEPTIN3, ATP5F1E, SUSD4, PLIN3, RABGAP1L, FNDC11, LMO4, JOSD1, ZDHHC8, PUM1, MTG2, IFIH1, CEP76, CLEC2B, COQ5, VPS37B, CEP350, SESN3, BRD1, CBY1, CRABP2, BMAL1, PEPD, SEC61G, MYEF2, SMURF2, TTLL2, ASH2L, ATP5IF1, AQP9, ANKRD6, RPS6KA5, ZNF346, OAZ1, DGUOK, RLN2, C6orf52, RPH3A, TNKS2, ITFG1, PLEK, UBE2W, BCAS4, PILRB, PRORP, GP6, BCL7C, TUBB4A, FAM168B

Column: pcbi.1009459.s010.csv--Unnamed_34
Caption: **S4 Table**  The DICE Clusters.The gene clusters derived from the DICE dataset created by the GECO metric.(CSV)  Click here for additional data file
Genes (90): RLN1, FKBP11, RPL3, POLRMT, CDKN3, ATP8A2, NOD1, GPR108, DHRS7B, MED15, RAB2A, SEZ6L, RNASEH2A, TECR, EIF4G2, RNGTT, SDHC, TRPM7, NDUFA8, QTMAN, EBF4, TBC1D19, CTSH, HDHD3, PIGZ, NENF, KDM4C, LMAN2L, XPO7, IL1B, GSTM4, CDK7, PUDP, GGCX, IFI6, CLCN2, UHMK1, KDELR1, YWHAE, RIC1, ATP8A1, ODF2L, LANCL2, KLHL29, C1orf162, BLOC1S6, SLC25A27, PIM1, WDR45B, SLAIN2, WDR91, PSMA7, TRPC4AP, DDX5, MAP2, AHNAK, DDX1, KCNN4, CRTAM, IFI44L, PRKAR2A, PIAS3, UBE4B, ZNF462, CYP3A5, PPP1R8, CNN3, STX10, TASP1, MCOLN1, TLDC2, PRUNE2, YY1, PRPF38A, MOSPD1, EIF3D, SH3BP2, ZNF687, RABGGTB, FBXO9, ZNF227, WDR20, KDM4B, PES1, TLE3, PFKM, TELO2, ZNF175, GNAZ, CCL20
